Paper: PMC12160960
Gene lists read by software from the paper's tables and supplementary files (Rummagene). Names were converted to human gene symbols, whatever the organism studied; row order is not kept.

Column: CHEM-31-e202500382-s001.docx-2-Protein_ID
Genes (10): SMUG1, TDG, NUDT22, NEIL1, UNG, APEX1, NUDT5, MPG, NTHL1, NUDT15
